Paper: PMC8986804
Gene lists read by software from the paper's tables and supplementary files (Rummagene). Names were converted to human gene symbols, whatever the organism studied; row order is not kept.

Column: 41467_2022_29507_MOESM6_ESM.xlsx-Fig2-Unnamed_1; 41467_2022_29507_MOESM6_ESM.xlsx-FigS6-Unnamed_2
Genes (6): ALDOB, EMX1, FANCF, HEXA, RIT1, RNF2

Column: 41467_2022_29507_MOESM6_ESM.xlsx-Fig3-Unnamed_2; 41467_2022_29507_MOESM6_ESM.xlsx-FigS8-Unnamed_2; 41467_2022_29507_MOESM6_ESM.xlsx-FigS14-Unnamed_1
Genes (13): ALDOB, CCR5, CTLA4, DNMT1, EGFR, EMX1, FAM171B, FANCF, FBN1, HEXA, PRNP, RIT1, RNF2

Column: 41467_2022_29507_MOESM6_ESM.xlsx-FigS9-FigS9
Genes (6): EGFR, EMX1, FANCF, HEXA, RIT1, RNF2

Column: 41467_2022_29507_MOESM6_ESM.xlsx-FigS10-Unnamed_1
Genes (8): ALDOB, CTLA4, EGFR, EMX1, FANCF, HEXA, RIT1, RNF2

Column: 41467_2022_29507_MOESM6_ESM.xlsx-FigS13-Unnamed_1
Genes (6): CTLA4, EMX1, FANCF, HEXA, PRNP, RNF2

Column: 41467_2022_29507_MOESM2_ESM.xlsx-Sheet1-Unnamed_2
Caption: pCMV-PE2 plasmid was purchased from Addgene (Addgene, #**1**)  Supplementary Data 1
Genes (16): ALDOB, CCR5, CTLA4, DNMT1, EGFR, EMX1, EPHA8, FAM171B, FANCF, FBN1, HEXA, PRNP, RIT1, RNF2, RUNX1, VEGFA
